Source: Rummagene, which extracts columns of genes from supplementary tables. Genes are given as human symbols even where the study used another organism, and not in the table's order.

Genes (37): VGLL1, MYB, FOXA1, CCND1, TFF1, PIP, GSTP1, CRABP1, TSPAN1, VAV3, ESR1, AGR2, KRT16, NAT1, GATA3, DCPH1, CYP4X1, ABAT, PARD6B, GABRP, PREX1, ZNF552, ZG16B, SAA1, SLC7A8, CLEC3A, CELSR1, SLC44A4, FSIP1, FDCSP, SLC39A6, CA12, KRT17, KLK6, SLC16A6, MCCC2, AGR3
Column: peerj-12-17419-s001.xlsx-Sheet1-Supplementary_Table_1_The_list_of_cuproptosis-associated_DEGs_in_BRCA

Genes (5): CLEC3A, SAA1, KRT17, TFF1, VAV3
Column: peerj-12-17419-s007.xlsx-Sheet1-Supplementary_Table_7_The_expression_of_prognostic_genes_by_qRT-PCR

Genes (6): SAA1, GAPDH, KRT17, CLEC3A, TFF1, VAV3
Column: peerj-12-17419-s008.xlsx-Sheet1-Unnamed_6

Paper: PMC11192027
